Paper: PMC5269532
Gene lists read by software from the paper's tables and supplementary files (Rummagene). Names were converted to human gene symbols, whatever the organism studied; row order is not kept.

Column: onc2016206a.nxml--P2R_subtype
Caption: channels that mediate transmembrane fluxes of mono- (Na+ and K+) and di-valent (Ca2+) ions44 (**Table 1**)  Nucleotide receptorsP2X1P2X2P2X3P2X4P2X5P2X6P2X7P2Y1P2Y2P2Y4P2Y6P2Y11P2Y12P2Y13P2Y14
Genes (14): P2RX5 P2RY4 P2RY6 P2RX7 P2RX6 P2RY1 P2RX1 P2RY13 P2RY2 P2RX4 P2RY12 P2RX3 P2RY14 P2RX2
